Gene lists read by software from the paper's tables and supplementary files (Rummagene). Names were converted to human gene symbols, whatever the organism studied; row order is not kept.

Genes (6): ABCA1, CXCL13, IKBKB, IRF8, LIPA, NR1H4
Column: main.nxml--Gene_symbol
Caption: hepatocytes treated in vitro with RVX-208 (Table 1, Table 2, Table 3, Table 4, **Table 5**)  Genes that encode acute phase response proteins associated with HDL are modulated by RVX-208 in primary human hepatocytes. Gene expression changes measured in primary human hepatocytes treated with 30 µM RVX-208 for 48 h are expressed as fold change versus DMSO treated cells. For all values, p<0.05 as determined by a two-tailed Student׳s t-testC9CPLBPAHSGC1SAPCSITIH2F2C2A2MCFBAPOHHPSAA1, SAA2, SAA4

Genes (13): A2M, AHSG, APCS, APOH, C1S, C2, C9, CFB, CP, F2, HP, ITIH2, LBP
Column: main.nxml--Gene_annotation

Paper: PMC4990638
